Paper: PMC6457303
Gene lists read by software from the paper's tables and supplementary files (Rummagene). Names were converted to human gene symbols, whatever the organism studied; row order is not kept.

Column: 9506461.f1.xls-1-Group
Caption: Supplementary Table 1. The logFCp value and FDR of 393 DEGs between GBM and normal control samples  Click here for additional data file
Genes (391): ACE2, ACVR1C, ADAMTS16, ADH1B, ALOXE3, ANKRD2, ANKRD34C, ATP2B3, ATP6V1B1, ATP8A2, B3GNT4, BARHL1, BARX2, BDKRB1, BEND4, BHLHE22, BSPRY, BTBD16, BTBD8, C1QL3, C1orf87, C22orf31, C6orf15, C7orf57, CA5A, CA7, CACNA1B, CACNA1F, CACNA1I, CACNG2, CACNG3, CALHM1, CALY, CASP12, CBLN1, CBLN2, CCKBR, CCL19, CCL25, CCL27, CCL28, CCL7, CDH12, CDH18, CDH7, CDH9, CDHR2, CDKL2, CDKL5, CER1, CFAP107, CFAP144, CHRNA2, CIMIP2A, CLCA2, CLCA4, CLEC2L, CLEC4F, CLEC4G, CLVS2, CNNM1, CNPY1, COL10A1, COL17A1, COL19A1, COL6A6, CPA2, CPLX3, CPNE9, CREG2, CRH, CRHBP, CUX2, CYP1A1, CYP26C1, DACH2, DCAF4L2, DIO3, DLGAP2, DLK1, DLX3, DMBT1, DMKN, DNAI2, DNAJB13, DOC2B, DPEP1, DPT, DRD1, EGR4, EHF, EMX1, EN1, ENTPD3, EPHA6, EPHA8, EPN3, F7, FABP6, FAM153A, FAM163A, FAM163B, FBXO40, FCER2, FEV, FEZF2, FFAR3, FLG, FLT3, FMN1, FRMPD2, FRMPD4, FSTL4, FSTL5, GABRA1, GABRA4, GABRA5, GABRB2, GABRG2, GAD2, GALNTL6, GFI1B, GJB6, GNG13, GOLGA6B, GPR21, GPR22, GPR26, GPR61, GPR83, GPRIN2, GREM2, GRIN1, GRIN2B, GRIP1, GRIP2, GRM4, GRM7, GSX1, GTF2A1L, GUCA1A, H1-5, H2AC16, H2BC9, H3C8, HAND2, HAS1, HBQ1, HCN1, HIPK4, HOOK1, HOXA11, HOXA2, HOXA5, HOXA6, HOXA7, HOXA9, HOXC11, HOXC13, HOXC5, HOXC8, HOXC9, HOXD10, HOXD11, HOXD13, HOXD4, HOXD8, HOXD9, HPSE2, HRH3, HRNR, HS3ST4, HSPB3, HTR1B, HTR2A, HTR2C, HTR4, HTR5A, IKZF3, IL12RB2, INSL3, INSM2, IRX1, IRX5, ITIH3, KCNA4, KCNB2, KCNC2, KCNG3, KCNH5, KCNH6, KCNJ1, KCNJ12, KCNJ13, KCNJ3, KCNK12, KCNK17, KCNK9, KCNS2, KCNT1, KCNV1, KHDRBS2, KLHL34, KLHL38, KLK10, KRT17, KRT19, KRT81, KRT86, KSR2, LILRB5, LINGO2, LIPH, LPO, LRFN5, LRRC7, LRTM2, LYPD6B, MAGEC3, MAL2, MAP3K15, MC4R, MCF2, MCTP2, MEPE, MICAL2, MLPH, MMP10, MMP3, MPP7, MPPED1, MS4A1, MTUS2, MYOCD, MYOM3, MYT1L, NDST3, NEFM, NELL1, NEUROD6, NGB, NKX3-2, NOS1, NPAS4, NPPC, NPY5R, NR1H4, NRAP, NRG4, NT5C1A, NXNL2, OCA2, OLFM3, OPALIN, OPRK1, OR2L13, OR2W3, OTOF, OTP, OXGR1, PABPC1L2A, PABPC1L2B, PAX2, PAX3, PAX7, PCDH11Y, PGA3, PGR, PKP1, PKP3, PLAC1, PLCXD3, PNMA5, POU2AF1, PPIAL4C, PPP4R4, PRDM13, PRG2, PRG4, PRKCG, PRKG2, PRRG3, PRSS16, PRSS33, PRSS54, PTGDR, PTGER3, PTGFR, PVALB, RASAL1, RBM11, RBP4, RDM1, RFPL1, RFPL2, RGS8, RHBG, RIMS2, RS1, RSPO3, RTL1, RTN4RL1, RXFP1, RYR2, SBSN, SCARA5, SCUBE1, SDR16C5, SELE, SERPIND1, SFTPA2, SH3RF2, SIAH3, SIX6, SLC17A6, SLC18A1, SLC1A6, SLC22A6, SLC24A2, SLC26A8, SLC27A2, SLC30A3, SLC32A1, SLC35F3, SLC4A1, SLC6A15, SLC6A20, SLC6A7, SLC7A4, SLC9A2, SNX31, SOHLH1, SOST, SP7, SPHKAP, SPINK8, SPMIP5, SST, SSTR1, SSTR3, STAT4, STYK1, SV2B, SV2C, SVOP, SYCE1, SYNPR, TAC1, TAFA4, TBC1D26, TBR1, TBX5, TCERG1L, TCHH, TDRD5, TERT, TFAP2C, THEM5, THEMIS, TLX1, TMC5, TMEM132D, TMEM171, TMEM215, TMEM233, TMEM278, TMOD4, TMPRSS13, TMPRSS3, TRARG1, TRHDE, TRIM74, TRPC5, TRPV6, TYRP1, UNC13C, VAX1, VIP, VTCN1, WDR38, WIF1, WNT10B, WNT2, WNT9A, WSCD2, XIRP2, XKR5, XKR7, ZFP57, ZNF727, ZNF831

Column: BMRI2019-9506461.nxml--Features
Caption: when λ = 9.42345 (Figure 4). The optimized prognostic gene signature contained 14 genes (**Table 1**)  The optimized prognostic 14-gene signatureGene featuresCCL7CPNE9GUCA1AHOXA11HOXC11HOXD11INSL3KHDRBS2KRT19MEPEMLPHNELL1TBX5TMEM233
Genes (14): CCL7, CPNE9, GUCA1A, HOXA11, HOXC11, HOXD11, INSL3, KHDRBS2, KRT19, MEPE, MLPH, NELL1, TBX5, TMEM233
